Paper: PMC11391839
Gene lists read by software from the paper's tables and supplementary files (Rummagene). Names were converted to human gene symbols, whatever the organism studied; row order is not kept.

Column: 12902_2024_1716_MOESM2_ESM.docx-0-Gene_name
Genes (18): ABCA9 ADAMTS5 AHSP ARHGEF1 ATP8B4 BRF1 C1QTNF8 DENND1C DNAH2 DNAH3 GGA1 KCNJ12 MSL1 NTN5 PEG3 PLA2G4D POLRMT ZNF616
